Paper: PMC4235036
Source: Rummagene, which extracts columns of genes from supplementary tables. Genes are given as human symbols even where the study used another organism, and not in the table's order.

Column: 1748-5908-8-140.nxml--Item_number
Caption: Part C were omitted from the factor analysis (27 of 186 observations) resulting in 1**5**  Barriers questionnaire factor analysis and internal reliabilityC6C7C8C10C11C12C18C19C20C21C14C15C16C17C13C2C3C9C1C4C5C22
Genes (12): C3 C12orf57 C4A C9 C2 C5 C6 SUPT20H C7 BBS9 TBL1XR1 PLAC8
